Paper: PMC3671203
Source: Rummagene, which extracts columns of genes from supplementary tables. Genes are given as human symbols even where the study used another organism, and not in the table's order.

Column: 37547_Kessler_DataSheet1.XLS-CancerSignalingNetwork-Module_ID; 37547_Kessler_DataSheet1.XLS-Genes-Module_ID
Caption: Click here for additional data file
Genes (455): AAK1 ACVR1 ACVR1B ACVR1C ACVR2A ACVR2B ADAM10 ADAM12 ADAM17 AGAP2 AKT1 AKT1S1 AMER1 ANKRD6 APC APH1A APH1B APPL1 APPL2 ARAF AREG ARHGAP4 ARRB1 ARRB2 AXIN1 AXIN2 BCAR1 BCL3 BCL9 BDNF BMP10 BMP15 BMP2 BMP3 BMP4 BMP5 BMP6 BMP7 BMP8A BMP8B BMPER BMPR1A BMPR1B BMPR2 BOC BRAF BRAP BTC BTRC CAV1 CBL CDC37 CDC42 CDON CER1 CHRDL1 CHUK CLTA CLTB CLTC CLTCL1 CREBBP CRK CRKL CSK CSNK1A1 CSNK1E CTNNB1 CTNNBIP1 CUL5 DAB2 DAB2IP DAXX DEPTOR DHH DKK1 DKK2 DKK3 DLL1 DLL3 DLL4 DUSP1 DUSP10 DUSP16 DUSP19 DUSP2 DUSP22 DUSP3 DUSP4 DUSP5 DUSP6 DUSP8 DVL1 DVL2 DVL3 DYRK1A DYRK2 EGF EGFR EIF4EBP1 EP300 EPGN EPS15 ERBB2 ERBB3 ERBB4 ERBIN EREG ESR1 FBXW7 FGF1 FGF10 FGF11 FGF12 FGF13 FGF14 FGF16 FGF17 FGF18 FGF19 FGF2 FGF20 FGF21 FGF22 FGF23 FGF3 FGF4 FGF5 FGF6 FGF7 FGF8 FGF9 FGFR1 FGFR2 FGFR3 FGFR4 FGR FKBP1A FOS FOSB FOSL1 FOSL2 FRAT1 FRS2 FRS3 FSTL1 FURIN FYN FZD1 FZD10 FZD2 FZD3 FZD4 FZD5 FZD6 FZD7 FZD8 FZD9 GAB1 GAS1 GDF1 GDF11 GDF3 GDF5 GDF6 GDF7 GDF9 GLI1 GLI2 GLI3 GNAO1 GPC1 GRB10 GRB2 GRB7 GREM1 GRK2 GSK3B HBEGF HDAC1 HDAC2 HDAC3 HHIP HRAS HSP90AA1 IFT88 IGF1 IGF1R IGF2 IGF2R IHH IKBKB INPP5D INS INSR IRAK1 IRS1 IRS2 ITCH JAG1 JAG2 JAK1 JAK2 JUN JUNB JUND KAT2A KAT2B KIF3A KIF7 KL KRAS KSR1 LEF1 LEFTY2 LRIG1 LRP5 LRP6 MAML1 MAP2K1 MAP2K2 MAP2K3 MAP2K4 MAP2K6 MAP3K1 MAP3K10 MAP3K11 MAP3K4 MAP3K7 MAP3K8 MAPK1 MAPK11 MAPK12 MAPK14 MAPK3 MAPK8 MAPK9 MAPKAP1 MAPKAPK2 MATK MAX MKNK1 MLST8 MRAS MSTN MTOR MXD1 MYC MYCL MYCN MYD88 NCK1 NCOA1 NCOA2 NCOA3 NCOR1 NCOR2 NCSTN NEDD4 NEURL1 NF1 NFKB1 NFKB2 NFKBIA NFKBIB NFKBID NFKBIE NFKBIL1 NFKBIZ NGF NGFR NOG NOTCH1 NOTCH2 NOTCH3 NOTCH4 NRAS NRG1 NRG2 NRG3 NRG4 NTF3 NTRK1 NTRK2 NTRK3 NUMB PCSK5 PCSK6 PDGFA PDGFB PDGFC PDGFD PDGFRA PDGFRB PDPK1 PEBP1 PIAS1 PIAS2 PIAS3 PIAS4 PIK3CA PIK3CB PIK3CD PIK3CG PIK3R1 PIK3R2 PIK3R3 PLAT PLCG1 PLCG2 PPP1CA PPP2CA PPP2R5B PRDM4 PRKAA1 PRKACA PRKCE PRR5 PSEN1 PSEN2 PSENEN PTCH1 PTCH2 PTEN PTK2B PTPN1 PTPN11 PTPN6 PYGO1 RAC1 RACK1 RAF1 RAP1A RAPGEF1 RAPGEF5 RAPGEF6 RASA1 RASA3 RASA4 RASAL1 RASAL2 RASGRF1 RBPJ REL RELA RELB RGS19 RHEB RHOA RICTOR RIPK2 RNF41 ROR2 RPS6KA1 RPS6KA3 RPS6KB1 RPS6KB2 RPTOR RUVBL2 SAP18 SFRP1 SGK1 SH3GL1 SH3GL2 SH3GL3 SH3KBP1 SH3RF1 SHB SHC1 SHH SIAH1 SIN3A SIRT1 SKI SMAD1 SMAD2 SMAD3 SMAD4 SMAD5 SMAD6 SMAD7 SMO SMURF1 SMURF2 SNW1 SOCS1 SOCS2 SOCS3 SOCS4 SOCS6 SORT1 SOS1 SPOP SPRY1 SPRY2 SQSTM1 SRC STAT1 STAT3 STAT5A STAT5B STAT6 STK36 SUFU SYNGAP1 TAB2 TCF4 TDP2 TGFA TGFB1 TGFB2 TGFB3 TGFBR1 TGFBR2 TGFBR3 TGFBRAP1 THEM4 TNK2 TONSL TRAF2 TRAF4 TRAF6 TSC1 TSC2 TTC3 TYK2 USP8 VAV3 WAS WIF1 WNT1 WNT10A WNT10B WNT16 WNT2 WNT2B WNT3 WNT3A WNT4 WNT5B WNT6 WNT7A WNT7B WNT8A WNT8B WNT9A WWOX WWP1 YAP1 YES1 ZFYVE16 ZFYVE9 ZIC1 ZIC2 ZNRF1

Column: 37547_Kessler_DataSheet1.XLS-CancerSignalingNetwork-Module_Name; 37547_Kessler_DataSheet1.XLS-Genes-Module_Name
Caption: Click here for additional data file
Genes (404): AAK1 ACVR1 ACVR1B ACVR1C ACVR2A ACVR2B ADAM10 ADAM12 ADAM17 AGAP2 AKT1 AMER1 APC APH1A APH1B APPL1 APPL2 ARAF ARHGAP4 ARRB1 ARRB2 AXIN1 AXIN2 BCL3 BCL9 BDNF BMP10 BMP15 BMP2 BMP3 BMP4 BMP5 BMP6 BMP7 BMP8A BMP8B BMPER BMPR1A BMPR1B BMPR2 BOC BRAF BTRC CBL CDC37 CDC42 CDON CER1 CHRDL1 CHUK CLTA CLTB CLTC CLTCL1 CREBBP CRK CRKL CSHL1 CSK CSNK1A1 CSNK1E CTNNB1 CTNNBIP1 CUL5 DAB2 DAB2IP DAXX DEPTOR DHH DKK1 DKK2 DKK3 DLL1 DLL3 DLL4 DUSP1 DUSP10 DUSP16 DUSP2 DUSP22 DUSP3 DUSP4 DUSP5 DUSP6 DUSP8 DVL1 DVL2 DVL3 DYRK1A DYRK2 EGF EGFR EIF4EBP1 EP300 EPGN EPS15 ERBB2 ERBB3 ERBB4 ERBIN EREG ESR1 FBXW7 FGF1 FGF10 FGF11 FGF12 FGF13 FGF14 FGF16 FGF17 FGF18 FGF19 FGF2 FGF20 FGF21 FGF22 FGF23 FGF3 FGF4 FGF5 FGF6 FGF7 FGF8 FGF9 FGFR1 FGFR2 FGFR3 FGFR4 FGR FKBP1A FOS FOSB FOSL1 FOSL2 FRAT1 FRS2 FRS3 FSTL1 FURIN FZD1 FZD10 FZD2 FZD3 FZD4 FZD5 FZD6 FZD7 FZD8 FZD9 GAB1 GAS1 GDF1 GDF10 GDF11 GDF2 GDF3 GDF5 GDF6 GDF7 GDF9 GLI1 GLI2 GLI3 GNAO1 GPC1 GRB10 GRB2 GRB7 GREM1 GRK2 GSK3B HBEGF HDAC1 HDAC2 HDAC3 HHIP HNF1A HRAS IFT88 IGF1 IGF1R IGF2R IHH IKBKB IKBKG INPP5D INSR IRAK1 IRS1 IRS2 ITCH JAG1 JAG2 JAK1 JAK2 JUN JUNB JUND KAT2A KAT2B KIF3A KIF7 KRAS KSR1 LEFTY2 LRP5 LRP6 MAML1 MAP3K10 MAPKAPK2 MAX MKNK1 MLST8 MRAS MXD1 MYCL MYCN MYD88 NCOA1 NCOA2 NCOA3 NCOR1 NCOR2 NEDD4 NEURL1 NF1 NFKB1 NFKB2 NFKBIA NFKBIB NFKBID NFKBIE NFKBIL1 NFKBIZ NGF NGFR NOTCH1 NOTCH2 NOTCH3 NOTCH4 NRAS NRG1 NRG2 NRG3 NRG4 NTF3 NTF4 NTRK1 NTRK2 NTRK3 NUMB PCSK5 PCSK6 PDGFA PDGFB PDGFC PDGFD PDGFRA PDGFRB PEBP1 PIAS1 PIAS2 PIAS3 PIAS4 PIK3CA PIK3CB PIK3CD PIK3CG PIK3R1 PIK3R2 PIK3R3 PLAT PLCG1 PLCG2 PPP1CA PPP2CA PPP2R5B PRDM4 PRKACA PRR5 PSEN1 PSEN2 PSENEN PTCH1 PTCH2 PTEN PTPN1 PTPN11 RAC1 RACK1 RAF1 RAP1A RAPGEF1 RAPGEF5 RAPGEF6 RASA1 RASAL1 RASGRF1 RELA RELB RGS19 RHEB RHOA RICTOR RNF41 ROR2 RPS6KA1 RPS6KA3 RPS6KB1 RPS6KB2 RPTOR RUVBL2 SAP18 SFRP1 SGK1 SH3GL1 SH3GL2 SH3GL3 SH3KBP1 SHB SHC1 SHH SIAH1 SIRT1 SKI SMAD1 SMAD2 SMAD3 SMAD4 SMAD5 SMAD6 SMAD7 SMO SMURF1 SMURF2 SNW1 SOCS1 SOCS2 SOCS3 SOCS4 SOCS6 SOCS7 SOS1 SPOP SPRY1 SPRY2 SQSTM1 SRC STAT1 STAT3 STAT5B STAT6 STK36 SUFU TAB2 TCF4 TDP2 TGFA TGFB1 TGFB2 TGFB3 TGFBR1 TGFBR2 TGFBR3 TGFBRAP1 THEM4 TNK2 TONSL TRAF2 TRAF4 TRAF6 TSC1 TSC2 TTC3 TYK2 USP8 VAV3 WAS WIF1 WNT1 WNT10A WNT10B WNT16 WNT2 WNT2B WNT3 WNT3A WNT4 WNT5B WNT6 WNT7A WNT7B WNT8A WNT8B WNT9A WWOX WWP1 YAP1 ZFYVE16 ZFYVE9 ZIC1 ZIC2 ZNRF1
